Paper: PMC6646669
Source: Rummagene, which extracts columns of genes from supplementary tables. Genes are given as human symbols even where the study used another organism, and not in the table's order.

Column: Table_2.docx-0-LGGGBM_RNA-seq
Caption: with overall survival (P < 0.05) between the two platforms were obtained (Figure 2A; **Supplementary Table 2**)  Click here for additional data file
Genes (55): ULBP3, LRRC15, STC1, HOXB5, RBP3, KHDRBS2, ABCC3, HOXD10, DES, RANBP17, ADAMTS20, AQP5, SAA2, CA9, G0S2, AGTR1, TNFSF14, CLEC5A, HOXC8, KRT80, HOXB4, KISS1R, SPAG4, GPR157, HOXC11, HMGA2, HOXC13, HOXB13, FCGR2B, HOXB2, HOXC6, TMEM61, TFAP2B, KRT7, CMKLR2, HOXC9, FNDC11, ARL9, TREML2, HOXB3, GATA4, HOXD11, HOXC10, SERPINA5, LRRC8E, MEOX2, FAM86B2, FBXO39, ANKK1, SLC25A21, DSG2, POSTN, RDM1, CPA4, ZNF98

Column: Table_2.docx-0-HG-UG133A
Caption: with overall survival (P < 0.05) between the two platforms were obtained (Figure 2A; **Supplementary Table 2**)  Click here for additional data file
Genes (39): IL13RA2, MYOD1, ABCC3, STC1, POSTN, DES, HOXB2, KHDRBS2, PI3, CBLN1, FPR2, IL1RAPL1, HOXC13, CXCL10, GREB1L, HOXC11, IBSP, HOXD10, PLA2G2A, FCGR2B, CCN4, DPEP1, RANBP17, PRKG2, G0S2, CCL20, MEOX2, HOXD11, IL1R2, HMX1, TREM1, HOXA5, SSTR5, LTF, STAC, NDST4, CLEC5A, HOXC10, SLC25A21

Column: Table_1.docx-0-Gene
Caption: eight genes (including 211 up-regulated genes and 197 down-regulated genes) were identified (Figure 1A; **Supplementary Table 1**)  Click here for additional data file
Genes (345): LRRC8E, HGD, ULBP3, GDNF, HRNR, LHFPL5, KRT7, LRIT2, POSTN, GRIN2B, SLC9A2, CHRM2, ANKRD30BL, SLAMF1, PLEKHS1, GDF15, ABCC3, DOC2B, PLEK2, COXFA4L3, FEZF1, TREM1, IDO1, CXCL10, KCNH6, LTF, SCT, TREML2, HOXA10, MMP7, ATP1A4, MYBPH, ZNF727, SSTR5, HOXA9, PI3, KLK5, EREG, G6PC2, CCBE1, LGALS12, HOXC11, RXFP1, PRND, EN1, NKX3-2, SHOX2, MYH6, SMCP, OSR2, UCN2, SSTR3, GAL, GATA4, MAB21L2, SP7, H2BC17, APCDD1L, PGA3, ESM1, CDH7, OR51E1, EIF4E1B, AGTR1, HTR1A, GPR141, DCAF12L2, FYB2, CCL26, SIT1, C2orf66, DGKK, GPR6, KRT83, CCDC185, ALOX12B, DRD5, ZNF804B, SIRPG, HOXA2, CA9, HOXB3, WDR87, EXOC3L2, ADAM29, LILRA5, OR4N4, MCHR2, HMGA2, MEOX2, BEND4, HOXD10, GLP1R, HOXD13, PABPC1L2A, TDO2, HTR2C, CD70, HOXC5, CCN4, MMP1, GFRA3, HOXB6, FOXE1, SPAG17, FCGR2B, SLAMF9, FAM221B, HES2, KLRC2, TNFSF14, CHRNA9, GPA33, CATSPER1, LCE1E, GLRA3, TP53TG5, DCSTAMP, H3C10, PRG2, GCSH, FSTL5, CFAP45, GREB1L, HOXC9, HOXA11, VGLL2, HOATZ, CCSER1, RD3, LRRC15, GLP2R, CAPN13, GALNT5, TUBB8, OR4N2, HTR1E, HOXA6, TFAP2B, PLA2G2A, ATP6V0D2, KIF12, PCDH11Y, LHX5, EPO, CXCR3, MYOD1, PNPLA5, ZNF98, MPZL3, PROK2, SLITRK6, HOXC10, RFPL4B, GSX2, HOXA7, PRRX2, MMP9, TDRD5, CIDEA, HOXD9, SLC14A2, CXCL6, XG, IRS4, CCL20, CSF3, BARX1, ASAH2B, GALNTL6, ISL2, CLEC12A, TRPM8, HCAR2, IBSP, CFAP161, OTP, IRX2, IL1R2, OTOS, KISS1R, SCNN1B, HPSE2, NYAP2, ADAMTS20, KRT80, SLC35D3, SLC1A6, SLC10A6, SOHLH1, FBXO39, TGM5, DEFA1B, ELANE, G0S2, HBQ1, CSMD3, PAX3, MIPOL1, SCNN1G, CDH12, GALR3, XKR7, CYP17A1, HOXB4, FMO1, SLC4A9, BTBD8, HOXC8, IL2RA, CT45A1, SYT10, GATA5, CACNG2, C4orf50, DLK1, CES5A, SPINK8, TAFA3, GBP7, KRT75, AQP5, HPD, ZSCAN10, DES, HOXB2, KLRC4, FRMPD2, PHLDA2, KHDRBS2, SAA2, CYP4B1, IL1RAPL1, CD3D, SPAG4, CCL18, AREG, IL13RA2, TARP, HOXA1, MACC1, PIK3C2G, PRKG2, PTPN22, CYP1A1, CLEC5A, H2AC17, SLC22A6, CASP5, PGR, CD80, HDC, ADAMDEC1, LGALS9C, CDHR5, FCN3, PON1, PITX1, TFPI2, LEMD1, LMX1A, KCNJ15, HOXD11, KRT19, TMEM61, AMY2A, RANBP17, OR2H2, SERPINA5, KCNB2, RASEF, PAX1, KLHDC7A, FRRS1, ANKRD34C, HOXA4, PRTN3, GJD2, CFAP144, CKM, STC1, DKKL1, AQP7, DSG2, MATN4, SPPL2C, F7, GPR157, RDM1, NDST4, FAM86B2, HS3ST3B1, CDH9, SYCE1, HOXC13, ANKK1, HOXA3, MAP1LC3C, PPIAL4C, CHP2, PTGER1, NKX2-8, HOXA5, ARL9, SGCZ, CMKLR2, KHDC3L, SSTR1, RBP3, SLC25A21, HMX1, FLG, CHRDL2, FNDC11, SAA1, CBLN1, FBXO40, NKX2-5, CTCFL, LRRN4, GOLGA6B, PRLHR, EBF2, HOXB13, S100A12, AMY1A, DPEP1, HOXB5, DMRTA2, C6orf141, FPR2, SIX6, TERT, ADH1B, C6orf15, NT5C1A, CYP2A6, CFAP107, STAC, CPA4, HAND2, HOXC6, EPHA6, FADS6, ZNF676

Column: Table_3.docx-0-Gene
Caption: FDR <0.05 were selected for GO and KEGG pathway analysis via DAVID (Figure 4A; **Supplementary Table 3**)  Click here for additional data file
Genes (95): VEGFA, CD14, HP, CHI3L2, NR2E1, CCN1, ALOX5AP, SERPING1, TGFBI, HRH1, COL3A1, CLEC5A, CXCL14, AEBP1, SERPINA1, SH3GL2, C5AR1, DIRAS3, MRC1, C1S, PDPN, FCGR2B, TDO2, IGFBP2, PLA2G2A, SLPI, SLC2A3, INA, GLIPR1, TREM1, EMP3, LIF, RCAN1, FERMT1, LTF, CXCL8, DPYD, UGT8, SCG2, CCL2, FABP7, FBLN5, FCGBP, CHL1, MOXD1, C1R, NNMT, HAMP, AKR1C1, CA12, RNASE2, NET1, TMEM176B, STEAP3, CHRNA9, PTX3, HSPA6, TAGLN, EPCIP, SYNPO, EFEMP1, ADM, PI3, COL6A3, CFI, AKR1C3, PLAU, COL5A1, NAMPT, LOX, TNFAIP6, ABCC3, CD163, PLA2G5, SERPINE1, F13A1, ARSJ, KCNK1, PCSK1, ACSS3, COL5A2, CHI3L1, GAP43, ANGPTL4, PLAUR, POSTN, S100A8, TOX3, AKR1C2, SLN, SNAP91, SOD2, FGF13, HOXC10, FMOD
